Paper: PMC4653619 (part 6 of 6)
Source: Rummagene, which extracts columns of genes from supplementary tables. Genes are given as human symbols even where the study used another organism, and not in the table's order.

Column: srep16882-s3.xls-Fig4_Yers-Salm-id
Caption: Supplementary Table S4
Genes (1545): SLC9A8, UBE3D, CENPP, CLN5, NDUFA9, SNTB2, CLN8, FANCG, NAAA, MAD2L1, MACF1, FLOT2, MRPS14, TRAPPC2B, TSPAN31, NOL8, FGF13, USP31, CPAMD8, PDE9A, SPTBN5, RAD51AP1, MEDAG, TLN2, ZFAND3, RARG, NET1, PBX2, MOXD1, UBE2C, LRP2BP, FGFBP3, ITM2B, TANC2, PERM1, UQCRH, MCM6, RPL10A, PLBD1, RETN, RAD51, CHAF1A, TTK, MSRA, SKP2, EDA, FTL, FAM131A, BCKDHB, HASPIN, GPC3, COX5B, RBP1, PLPPR2, CDK1, PCNX3, LIPG, SMAP2, MRPL1, RNASEK, GPAT2, AIMP2, DCPS, KCTD13, POMP, ITPKC, TUBA1A, ANAPC5, ZCCHC17, RTL5, F13A1, MMAB, ATP5MJ, KDM5B, RNF122, ATAD5, RBPMS, ZKSCAN1, FAM161A, ANAPC7, HMGN2, PCCB, ATXN7L3, FUNDC2, PMPCB, PDIA6, ANGEL1, CD52, PTPDC1, TFPI, CDKL1, TFB1M, ZNF335, RACGAP1, H2AC20, CES2, SCAPER, CBLN3, CDC25C, PAQR4, SLC16A7, SLC5A9, SHFL, RMDN3, GIMAP1, RNF215, CCDC34, EARS2, C14orf119, ISOC2, SND1, TMEM45A, CCDC157, EPHX1, PBDC1, PIP4K2C, E2F8, CENPO, EPDR1, USP42, UQCRQ, AK6, ROGDI, BCAS4, LHX6, XYLT2, STAG3, S1PR1, MCUR1, CHEK1, CALM2, CMC2, FAM110B, ATP5MC3, HMGB3, KIF4A, SPON2, TIMELESS, C1QL2, BCORL1, GATB, DDOST, FCHSD1, TCEAL3, MAP1S, SAMD4A, TCF7, ATIC, ERCC2, CXCL13, PIEZO1, CNN2, TMEM74B, ZNF331, TSHZ3, C3AR1, ETV7, TRIM38, SCARB2, PILRA, BOC, MMADHC, CBR3, MYBL2, TRIP13, ABCG2, ATP5PB, NSMCE4A, EIF2S3B, HDAC1, TRMT5, RAB24, SCN9A, TRIM8, CENPL, SERF2, FIS1, H6PD, COX6C, TONSL, ADAM23, TLR9, PGM5, TMEM201, CCNB1, CACUL1, DMAC1, MLXIP, RPS6KL1, ARC, NCAPG, ZHX2, ATP5MK, PHF12, CEACAM4, FN3KRP, AKAP1, TMEM204, IQGAP3, TGFB2, HSDL1, FXR2, SERPINB4, CLASP1, GET3, POLDIP3, SLC38A9, DHRS13, HSD17B14, ASF1B, APOBEC3B, TOR1AIP1, FIG4, ADPGK, ACTR8, FAM111B, CSE1L, NRROS, RHPN1, PM20D2, KIF14, KIF20A, SYNJ2, ARHGAP11A, IL1R1, SLC29A2, ANLN, UPK3B, PHLPP1, DDX6, TIMP3, OVOL1, RGS2, WDR41, NDUFB8, VPS45, ESCO2, RCCD1, LAMA2, GDF15, SGK1, DUS3L, MAGED2, KCNJ2, CDKN2D, STRBP, CDKN3, TNKS, EXTL3, HLA-DQB1, NICOL1, GEN1, TNFSF14, JHY, KATNAL1, CDCA8, AFAP1L1, ITGA6, ZNF93, NEK9, INF2, FOXRED1, RBFA, PFAS, FBXO30, SLC37A4, RUMY4, HMG20B, CANT1, RASGEF1B, FDX2, COPZ2, CES4A, CCSAP, FAF1, ZKSCAN2, TCAF1, JAKMIP2, SSBP1, BUB1B, NXF1, IL10RB, RGS1, ZP3, APCDD1, SFXN2, SHCBP1, GBP2, MKI67, SETD1B, SNAPC1, CWC15, SRPX, ORC1, WNK1, ZBTB7B, IL17D, GPR162, SSC4D, LGALS9, COMMD4, MNAT1, FGF11, MRPL33, INCENP, APRT, CASC3, CDCA7L, FZD3, EXOC6B, RBSN, RADX, IL10RA, TBL1X, MRPL35, CYC1, TCF19, CYP19A1, NADK, VARS2, C8orf76, DVL3, ATP6V1F, STUM, MRPL51, EEFSEC, MRPL57, TESK1, MTCH2, FYB1, GMNN, C1R, MAF, GSTA4, KDM1A, FUT7, DNA2, HACD4, DYNC2LI1, ANGPTL4, ATP5MF, CAMK2G, GSK3A, NEDD8, WDR86, CD74, MRPL15, NDUFB2, ARHGEF9, NUP210, MEFV, GBP7, HLA-DPB1, EIF3A, RPE, WEE1, DOK2, KAT6A, NCAPG2, HLA-DOA, CEP128, PLA2G12A, RALGPS1, TTF2, RCC1, CFAP68, PRDX6, RABGGTA, SCRN1, MAPK8IP1, PGBD5, HPN, CAMK1, LDAH, GOSR2, H2BC4, MYBL1, PDE4D, DSTN, OSBPL10, NT5M, ZBTB7C, EIF3C, ABCC4, GPER1, AIFM2, ATP6V0A1, ANXA2, ZSCAN16, MBTPS1, MYLIP, MBNL3, H2AZ1, GTSE1, PPP1R13B, SZT2, KDM4B, PRMT7, HJURP, TMBIM4, DNMT3A, ITGAD, LMNB1, MICOS10, MRPS5, WFDC2, PTTG1, TAFA2, LDHB, PHF21A, CELSR2, DEPDC1B, IL10, TMEM167B, MAPDA, QTRT1, MCM3, CENPE, ADAT2, VILL, BMP2K, KIF11, POLD1, VMA22, CKAP2, HLA-DRB5, CENPW, ARHGEF12, DMAC2L, KNL1, CDH23, FANCD2, ENTREP1, CYTH1, CREBBP, EMP1, CDCA5, HEMK1, ARID3B, NEK2, GYS1, PIMREG, DSE, FGD5, LARP6, NPLOC4, STX18, CAD, SEMA6B, ACTG1, THBS2, MPEG1, SPAG4, S100A11, POM121, LRG1, CLIP2, PHACTR1, TYK2, CDCA2, CLDND2, DBI, TMEM114, RNF214, CHRNE, CD70, XRCC1, TDO2, TPX2, SAP30, MCM7, ARMCX6, ATP5MC1, FAM111A, TCF20, RSBN1, SAPCD2, GCAT, TMSB4Y, GDF11, IFT20, IFNAR2, IL20RB, RMI2, DCTN2, NDUFAF8, UQCRFS1, CHCHD10, ESD, TOP2A, PLD2, ACOT2, VAMP3, CCDC51, SDHC, GON7, DSN1, COL15A1, MT1B, TATDN2, DTNA, NCF1, BTK, PPARGC1B, CCDC57, ASH1L, UBR7, DLEC1, CIT, MPND, HECTD2, GAB2, ITGA11, HAUS5, ARID3A, GINM1, TMEM218, SIX5, HHEX, BCAR3, HLA-DQA1, NUBPL, ZNF142, H3C4, ME1, NOD1, SP140, CDK4, FHDC1, MMACHC, NIPSNAP2, UBE2G1, LRRC4, POLA1, FEM1B, ARL2BP, FBN2, MFSD1, LRPPRC, SMIM8, TXNRD2, GASK1A, BEX3, GSTP1, TP53BP1, MRPL44, EVL, IFI27L2, GALK1, IFTAP, APEX1, SLC30A3, APOLD1, PIAS3, FRG1, UBE2S, AOAH, GM2A, UNC13B, NDUFB5, LIPA, TK1, MAML1, MCOLN3, PRKCE, CD109, LRRC75B, NAV1, EME1, ZHX3, LRP10, KLF10, PARP10, PRDM2, PLK4, PARP2, COL16A1, CCDC18, KTI12, CMTM8, E2F1, DDIT4, ELF4, MTX1, PLEKHH1, TUBB4A, TRIM62, TADA2B, PXN, MYPOP, LARP4B, FAM43A, SLC25A3, TMPRSS13, GLG1, DDIAS, RPL35, TMLHE, THAP2, DEPDC1, TCEAL1, KMT2D, SYT15, FCMR, MIPEP, NEDD9, XRCC2, SLC26A1, CDK9, NSD2, DNAJC9, KIF24, RGS16, PLEKHG3, CRABP2, ABL1, QDPR, SPATA2, KRT10, LIG1, ATP5PF, DYNLT5, NCAPH, AURKB, ZNF740, PRRG2, SLC25A10, HLA-DRB1, LAMTOR1, GINS3, PARP3, SAAL1, TIMM8A, KIF2C, TEAD3, USF3, MVK, ZNF726, RRAS, EFEMP2, TMEM8B, CENPA, MBD5, PAGE2, HIBCH, NECAB3, ITGB1BP1, DDO, H2AC6, TEAD1, UCHL3, DIP2C, FNTA, SPC24, GIMAP7, ARHGAP10, ST3GAL5, TRIM47, CENPU, SMPD4, PBK, DLGAP5, CDC20, CARD11, ARHGEF11, SGO2, PCYOX1L, TTC27, MDH2, ZSCAN20, FFAR3, SPC25, SLIRP, GOLGA7, PLEKHB2, RFC5, MYH10, LSM11, ACP5, PCLAF, NUCB2, SAMD10, SOD1, ATXN7L1, DERL3, CCNF, KIFC1, PRDX1, CAMTA2, TUBB2B, TMEM14B, ZNF487, AANAT, ARL3, MUC1, EYA2, RAD54L, PLPP3, NUCLEOLIN, SMIM11, HLA-DQB2, ARID1A, NDC80, EBF4, MRPS25, HROB, GDI2, ABCA3, TATDN1, GRIPAP1, TCTN2, ZNF16, IDH1, MORN2, SLC8A3, ACOT7, COQ4, MSH2, LIN7A, NDUFAF4, LIPN, S100A1, DNAH14, ATP5MG, SNIP1, PHB1, SCPEP1, PEX10, CTHRC1, SCFD2, ZNF438, ZDHHC14, HOMER2, MRPS15, AAK1, SFXN4, KREMEN2, PLOD3, COL8A2, LBP, KIF18A, RPRD1B, PRKRA, HAUS8, RPL21, LOXL3, NDUFA12, GINS1, SMIM14, KPNA2, SGO1, PRR11, JMJD7-PLA2G4B, ARSB, TXNL4A, COMMD6, KLLN, POLE2, MRPL37, ADCY3, MYEOV, SDHB, GLCCI1, MKS1, E2F7, PITPNC1, PRC1, RFC2, ATXN1, DSCC1, LGALS9B, SYNPO, ANKMY2, ZNF660, TRPS1, TMEM63B, FAM234B, RMND1, TJP2, SCG3, HLA-B, RRM1, ACVR1, CKAP2L, IFI16, PHB2, AGAP2, TCAIM, PCBD1, DENND5B, CADM4, PTPN2, POLE4, GOLIM4, NCAPH2, NMI, CDR2, ZC2HC1A, PCSK6, KIAA0513, FGL2, NUDT15, SAMD4B, IPO5, CRADD, NIM1K, IMMT, C5, BANF1, CD248, ETFA, PRRT3, AGPAT5, DNAJB11, KIF21B, PTCHD4, CSTA, TDRKH, SUMF2, USP35, ALDH5A1, TGIF2, SKA2, AP3B2, ZFP36L1, MORC4, MAT2A, SMG7, SORCS2, GOT1, ACOT13, SHLD2, SPAG5, ZNF445, IL7, CTBS, RBBP5, KPNA6, PRPS2, AHDC1, ACOT1, TRMT1, INTS13, BACE2, MECR, IFT70A, CTDSPL, RAB2B, ACAD9, SLC25A44, GGACT, C14orf93, SLC41A1, KIAA0319, DHDDS, CPT1B, RRM2, FAM156B, SORBS1, PPP1R7, CYB5R3, FAM53A, DYNLT4, PLK2, ZNF534, ORMDL3, C19orf38, MGAT4A, OAF, TAF1C, CUX1, SERHL2, MRRF, SLC38A6, TLK2, MYEF2, RNF43, CDC42EP4, USP3, IFI27, VPS35L, TOM1L1, PFKM, POLR2M, ACE, CLU, IGF1R, TMEM97, SNX5, MRPL13, CUL1, NAA10, OSCAR, C1QB, DTD1, AGO1, TSPAN18, FANCI, ATP6V1D, CHMP3, RAI1, KMT5A, TRIP10, PCMT1, DENND2C, CENPI, AKR1A1, ZBTB7A, JUNB, NPM1, ICA1, TUFM, SPTB, VAC14, ADI1, ETV6, KIF18B, CLNS1A, CYRIA, COQ3, SPIN4, PHF1, ACYP1, PODXL, SLC35E2B, TRIM59, ATP5F1C, SERINC2, EIF2A, HLA-DRA, CLSPN, RSU1, MED12, MRPS27, KIF23, HECA, RNASE2, FABP5, TMEM205, EGLN1, CENPX, PRICKLE2, GMPR, CSRP2, MRPS28, RELA, ROBO1, MYO10, MTERF2, MOB3A, FBXO33, GNAS, SYP, RWDD1, ICA1L, NEO1, TGFBI, PPDPF, LMTK2, CHCHD1, CFDP1, POLQ, RELL2, GALM, BMP2, FRRS1, ERGIC1, LOXL2, NT5DC3, APOL3, BBS12, PTPRO, GAL, CENPN, FBXL4, FAM124B, ELL3, EEF1B2, DAGLA, NDUFS3, GGT1, COX5A, TRIM39, CMSS1, ALDH3A2, ANP32D, SLC25A35, GPANK1, SARM1, DHX34, STMN1, METRNL, ZNF622, SRGAP1, MLPH, NUDT19, ABCC2, ZKSCAN4, DCBLD2, TICAM2, GIMAP2, ATAT1, MRPS33, HIF1AN, TCHH, MCM5, TRANK1, LGALSL, FUOM, HLX, CCDC170, SIDT2, CKS2, FN1, PHKA1, SEM1, SLAMF6, SLC43A2, SIPA1L3, ZNF519, SLC27A5, OSGEPL1, SCIMP, CAMKK1, CHEK2, SIGLEC7, RFC4, BRCA1, SNRNP25, ARHGEF2, GBP4, RANGAP1, NPM3, PASK, IRF5, ESPL1, TOGARAM1, PRIM1, HNRNPM, C4orf46, SFI1, MPC2, RFC3, HIF1A, SLC25A19, PPIA, ERCC6L, FXN, HPCAL1, UBE2O, TRIM45, BACE1, NHERF1, ZDHHC19, DNAJC16, ZSCAN29, SLC22A23, RALGAPB, RTKN2, PTMA, MAD2L2, ITIH1, NDUFC1, FOXJ3, CIITA, MCM3AP, PI4KA, GALK2, BAX, TMEM237, HSPA2, CPSF7, JMJD8, GIMAP4, RHNO1, DOCK4, PSMC3IP, CENPM, THNSL1, MYH11, BDH1, SIN3A, METTL16, RASGRF1, BLVRA, CTDSP2, PHKB, ZNF366, BNIP3, MRPL12, SNRPC, SELENOW, APOL2, TMEM25, ATP5F1A, TIAM2, ATXN7, CIP2A, NCBP3, SUCLG1, SNRPF, ETFDH, DLST, FAM229B, CCDC17, DNMT1, OXCT1, RGS5, PRDX4, MAPRE2, CD68, JAM2, C16orf95, UBE2T, UBAP2, BUB1, RFT1, HINT1, CRY2, DNAJB12, ZNF653, EMSY, GUK1, STK26, CIRSR, SLC17A9, TUBB4B, DHX33, WIPF2, HCN3, MNS1, PSD3, GPR35, NTNG2, FBXO31, RASA3, CCDC167, PALD1, PDXP, PLXNA2, UTP18, CD101, TIAM1, MAP2K6, KCNA3, WBP2NL, CACYBP, IMPDH2, RAD54B, IRF1, TBC1D8, DMWD, SH3RF3, HOXB6, WDR18, RPL39, BIN3, SMYD2, HIPK1, CAMK2D, B3GNT5, CARS2, HMMR, FBXW2, EPB41, RMDN1, USP10, ADD3, SIPA1L2, ASPM, SEMA6A, PRELID1, PEDS1, CBR1, ABCC3, ARK2C, FEN1, CYSLTR1, NUSAP1, MARVELD1, HLA-F, SRP14, ZBTB24, RAD9A, ZNF829, NUDCD2, SENP3, MPRIP, SIRPB2, DHRS7, C9orf40, TRAF4, NMNAT2, CD59, ERICH1, CXXC5, RINL, PKMYT1, KCNMA1, SNX19, UCN2, COPS9, RAB5B, APBA3, NANS, BICRAL, BAHD1, TMEM9, CENPH, PFKFB3, ZNF790, UNC119B, PRAM1, RIPK1, CCNA2, HPGD, ARNT2, MAST4, LPCAT4, MTMR14, MAML2, TP53, CENPK, LRIG1, PATZ1, BST1, MYO1G, MTIF2, UQCRC1, SPTBN1, RNASEH2A, CLYBL, TMEM192, TMEM120B, ZNF823, MTRES1, ERG28, CEP55, ERC1, TBC1D16, NES, APOC1, TYMS, PTP4A2, CDT1, BRSK1, B3GNT9, POFUT1, MAP3K6, AKR7A2, TP53INP2, DUT, DCAF4, JADE1, SLC39A1, CRTAM, FOXO3, GAS2L3, PALB2, GPAT4, ENSA, EP300, PYHIN1, EXOC7, BIRC5, GOLGA7B, MCM2, RNASE1, B3GNT7, ACO2, KIF15, DAPP1, SIPA1L1, CDK3, LYRM2, CD33, ZNF551, BTBD6, HAVCR2, COX7A2, DHFR, RASL11B, DAD1, PRADC1, SMURF2, RNF31, ABCB8, CBX4, PCOLCE, CD163, PI4K2A, HIC2, NSMCE2, PKP1, AP2S1, EBP, RUNDC1, PCNA, ATF7IP, NIPSNAP3A, NAP1L4, SKA3, LILRB4, PLAAT3, FBN1, CDC123, TIMM21, MTFR2, SMAD1, PPT1, BRD4, ATPAF1, ZNF773, ADAM15, BRD3, TMEM106C, COX6A1, MDH1, DECR1, GALNT12, RPL36A, HSPA4L, VANGL1, NUF2, GCNT1, HDLBP, KIF13A, RANBP17, RAD51C, NENF, RPS6KA3, ARHGDIA, SLC35E1, SCAF4, TUBB2A, MS4A4A, FMNL1, DZIP1L, ADGRE1, PKP4, NSFL1C, PPP1R3D, SMC4, PPP1R3G, GPATCH8, ZC3HAV1L, TRAPPC10, C12orf57, SRCAP, GALNT2, KLHL3, KIF20B, PLEKHO1, CCDC142, PARPBP, TRAIP, CCNE2, SLC22A5, HIRA, NCAPD3, TNIP2, MELK, CCDC117, ID2, MRPL40, IRS1, ULK2, SAMSN1, PCBD2, TUBA1B, PTEN, COX7B, TREX1, UBALD2, IGLON5, RPA3, CYB5R2, ODAD3, MCOLN1, RGS11, SKA1, FHIP1B, PPIH, PCDHGB7, SUCLG2, CATIP, GGT7, XKR8, EIF3CL, AMT, E2F2, ZNF764, CDC6, SPINT1, RBKS, CAPN2, SRBD1, UFSP2, AMIGO2, CCDC134, HTRA4, MNDA, PLS1, PHF10, DNPH1, TUSC1, OSTF1, VDAC3, ECM1, TICRR, ZNF57, TMEM126A, OXNAD1, FBXO9, HEATR6, SELL, CKS1B, NDUFV3, BLM, TMEM119, RAF1, RABGAP1L, RAB43, SLCO2B1, NUDT8, CORO6, MATK, LLGL1, CELSR1, DOLPP1, FKBP7, RIPK3, AACS, PTCRA, RBM43, SCCPDH, HLA-DPA1, ALG14, TTC32, SUV39H1, OLFML2B, LYNX1, METRN, PHF20, ZNF569, ZNF462, BPGM, RECQL4, QRICH2, CD86, SNX7, PDLIM1, NDUFA7, POLE, RFFL, NPC2, TBC1D10B, DOP1B, NDC1, DNAJC12, SCMH1, RIBC2, SESN3, PGBD4, BACC1, PRPF3, WDR7, FOXM1, ZFP28, PDGFD, ACAT2, REST, BRI3, HSPE1, ZWINT, SMC2, PAK1, SACK1D, ZMIZ2, POFUT2, MYH9, TMEM144, SNX18, F2, MAN1C1, TMEM243, SSR3, C1QC, CCNB2, RPS10, HNRNPA1, RPL8, IRGQ, GNS, DBF4B, ARMCX1, MRPS7, SETMAR, BFAR, ITGA10, C2CD4A, PML, ENTPD1, PSRC1, RHOF, CHCHD2, MOAP1, PLAC8, HMGB2, GHITM, NAA40, PITPNM2, MARCHF1, SH3BGR, ST3GAL6, VHL, R3HDM4, PLXNB2, GATAD2B, VIM, DERA, PLK1, UBR4, MARK3, DZANK1, RFX8, STOML2, ANXA11, ATP5F1E, PDHA1, ZCCHC14, SEC14L1, PURA, DONSON, HMOX2, CCDC28B, PTPRN, COA7, DIAPH3, BRIP1, KIF4B, MON1B, MND1, TMEM147, FOLR2

Column: srep16882-s3.xls-Fig4_Yers-Salm-name
Caption: Supplementary Table S4
Genes (1563): RMI2, PAK1, PBDC1, DLST, OXNAD1, ID2, CEP55, PTEN, PSRC1, MARVELD1, AKAP1, PCNX3, ERGIC1, MORN2, UBE3D, ZNF142, RDM1, HIPK1, CRABP2, NUDT8, BRSK1, PBK, DDO, COPZ2, NSMCE4A, WNK1, DAPP1, CENPE, PDE4D, CRTAM, ZFP36L1, PPIH, DMAC2L, KIF15, VPS35L, VDAC3, BMP2K, TFB1M, GUK1, TMEM9, IGF1R, GALM, DNAJC16, CHCHD2, FANCD2, NIPSNAP2, MRPL12, TIMM21, H2AC20, SLC25A19, GCAT, APCDD1, NDUFA7, PCSK6, ICA1L, RARG, TRIM39, DBF4B, MBNL3, FLOT2, GCNT1, FAM156A, MAPRE2, DDOST, RGS16, MNS1, ITGA6, FEN1, CCDC51, MNAT1, BFAR, CD59, PRMT7, SDHC, PURA, MPEG1, ORC1, CUL1, RBP1, SGK1, MACF1, THAP2, CDK1, PSMC3IP, ARL3, CAMK1, IFTAP, CORO6, SNIP1, PITPNM2, MRPS27, PFKFB3, EDA, TTC32, ERICH1, NUDT19, SPTBN5, FGF11, ETV6, MEFV, PLEKHO1, PTPRO, EPDR1, IL7, BLM, CAMTA2, CCDC170, CMSS1, NSMCE2, SAMD4A, AURKB, NDUFB5, EIF3CL, MARCHF1, TBC1D10B, UBR4, SKA3, SNX7, PLEKHH1, CLNS1A, SEC14L1, IMMT, RGS11, TGIF2, DOLPP1, HSPA4L, CSTA, PI4KA, ITGB1BP1, RINL, SESN3, CANT1, CD248, FAM111A, NDUFAF8, PM20D2, DSTN, FCMR, COMMD6, AKR7A2, ATIC, PRADC1, RFC5, GALK1, RELL2, SNTB2, JAM2, RASL11B, RFT1, CDKN2D, PRRG2, MYO1G, ZSCAN16, CDC123, MSRA, STX18, PRRT3, GMNN, SLC29A2, FAF1, IQGAP3, PLBD1, CLYBL, CARD11, C1QB, RPRD1B, CRY2, LIPN, SCIMP, TICRR, C19orf38, FAM156B, TMEM45A, ARNT2, CDK4, PPP1R3D, SMAP2, FTL, BMP2, CATIP, ENTPD1, HSD17B14, PTPN2, DNAJC12, SERF2, PBX2, UFSP2, LOXL2, SEMA6B, E2F7, HLX, USP35, ACO2, DSE, IFT70A, NHERF1, UBE2T, C3AR1, RAD54B, MIPEP, KIF24, CENPN, ULK2, TOP2A, FANCG, CHCHD1, IPO5, CCNE2, MAST4, HMGN2, ST3GAL5, MOXD1, RPL10A, HLA-DRA, DTD1, ADD3, PARP3, TMEM120B, TAF1C, DZIP1L, SLC30A3, CYB5R2, DNAH14, BBS12, RBKS, TMEM97, HAUS5, LAMA2, NBPF11, ANAPC5, GGACT, ROGDI, SFXN4, RCC1L, ROBO1, GAB2, HPN, TMEM106C, GINM1, CYP19A1, HACD4, UBE2G1, TUBB2A, ZBTB7B, FANCI, RAB43, KIF23, ZKSCAN4, PALD1, PTPRN, SHLD2, PTP4A2, ABCC4, DOCK4, CAPN2, AP3B2, SMURF2, IFNAR2, UBALD2, CENPW, DHDDS, SPIN4, RAB24, RFX8, TMEM204, ANGPTL4, UQCRQ, TUBA1B, SKA1, PODXL, CIRSR, ITGA10, EVL, BCAR3, TBC1D7, MYLIP, MRPS25, ZDHHC14, HIRA, TMEM201, GIMAP2, TJP2, QTRT1, COX7B, RBBP5, ABL1, KDM4B, TRANK1, SIN3A, OSGEPL1, ADCY3, MOB3A, EARS2, PTMA, OSTF1, VPS45, KRT10, GOLGA7B, PHKA1, KPNA2, NRROS, FGL2, APOLD1, RGS2, IDH1, GBP7, GALNT2, LPCAT4, BANF1, AIMP2, CHRNE, CKS2, MRPL35, METRNL, PERM1, SERPINB4, BDH1, TMEM144, COL8A2, EXOC6B, ZNF790, NEDD9, ZNF653, FAM53A, SYNRG, ATAT1, BIRC5, DCBLD2, TICAM2, IFI27L2, PRR11, KCNA3, TONSL, ATP6V1F, HLA-DQB2, KIF11, H3C4, GINS3, SLC8A3, EMP1, MARCKS, GPR162, MGAT4A, SLC17A9, NEK2, DNA2, MAN1C1, SH3BGR, SIRPB2, SRGAP1, KIF18A, CDC42EP4, PIP4K2C, HOXB6, CBR3, PFAS, LARP6, TUBB2B, MUSTN1, KLLN, FRRS1, HLA-B, ATP5F1A, MRPS7, C8orf76, PHLPP1, PIEZO1, FUNDC2, TREX1, ATP5PF, ZHX3, RIPK3, SLC22A5, AMIGO2, MYH11, C1QC, MRPL37, DEPDC1, HLA-DPA1, SCCPDH, SIDT2, TRIM8, B3GNT9, CKAP2L, ESD, HPCAL1, FFAR3, TOM1L1, HMG20B, GNS, FAM43A, NCBP3, TXNL4A, MAPDA, OVOL1, SP140, DYNLT4, RRM2, ASH1L, DYNC2LI1, GATB, TLR9, DBI, FBXO30, NCAPG, LIPA, POLE4, LYNX1, SLC35E1, CCDC117, TATDN2, TBCE, CAMKK1, MYEF2, RECQL4, RASGEF1B, ACYP1, CLIP2, IL20RB, NSFL1C, WBP2NL, MAP2K6, OXCT1, MYH9, PARP2, PARPBP, FBXO9, COX7A2, HLA-DOA, JADE1, SSC4D, DHX33, ST3GAL6, CIT, MICOS10, UQCRC1, DUT, ZNF16, PDGFD, METTL16, ACAT2, DHRS11, MRPS15, SETD1B, ZNF551, PPP1R13B, IRF5, FAM111B, BIN3, KIF20B, S100A11, ACTG1, DNAJB11, ACAD9, APOBEC3B, MTCH2, MNDA, HEATR6, B3GNT7, MRRF, DEPDC1B, POLA1, INTS13, ZNF93, CKS1B, TSPAN31, FUT7, HLA-DRB5, MS4A4A, FUOM, SLC41A1, TRMT5, SPON2, RBM43, NCAPH2, TUBB4B, CFDP1, GM2A, MRPL44, TDO2, LRRC4, LRIG1, DNAJB12, ACOT2, IGLON5, CDT1, NAAA, VAMP3, PPP1R3G, FGF13, SMIM11, CARS2, TMEM147, CYSLTR1, CACUL1, BCKDHB, BAX, ABCC3, ERCC6L, PCYOX1L, SNAPC1, MLPH, STMN1, TXNRD2, RAD51, ARHGDIA, NDUFB2, RNF43, PIMREG, PI4K2A, TCTN2, RAD9A, SLC37A4, PARP10, POM121C, KNL1, ARHGEF12, WDR7, MSH2, SHCBP1, NSD2, MRPL33, SORCS2, GET3, AACS, CD86, CEACAM4, BICRAL, ZNF569, MARK3, CYTH1, RPS6KL1, ADAT2, TIMP3, MTMR14, ASF1B, C12orf57, CCDC28B, VMA22, RNF122, SERINC2, NOD1, LIN7A, TMEM237, SFI1, ERCC2, RWDD1, CYB5R3, BCAS4, CDCA2, ZBTB24, CCSAP, PYHIN1, SPTB, BRCA1, MUC1, SYT15, KDM5B, KMT5A, PHF1, NPM3, LYRM2, ASPM, CKAP2, PRIM1, PRDX1, TAFA2, PAQR4, SLC22A23, TBL1X, RHOF, PLXNA2, ARSB, MORC4, S1PR1, CENPH, PHACTR1, GPAT4, MKS1, MCM3AP, PRELID1, TRAPPC10, KIF13A, GPAT2, KCTD13, ZCCHC17, PFKM, SGO2, IRGQ, GAS2L3, MAML2, TMSB4Y, ARHGEF11, CTHRC1, RAF1, B3GNT5, PSD3, SMYD2, KMT2D, UCN2, PML, CHAF1A, SCN9A, SPATA2, QRICH2, SLC39A1, ZNF534, RASA3, HNRNPM, RTKN2, CENPP, UBE2C, PRKRA, FRG1, KIF4B, KAT6A, DENND2C, SDHB, PTCHD4, CBX4, RNF215, ETFDH, TYMS, MAT2A, CDC20, CLDND2, EFEMP2, RIPK1, ERG28, SMG7, OAF, SLC38A6, ANAPC7, ZNF660, TTF2, ATXN7L3, IL10, CENPK, ZNF462, ARL2BP, SIPA1L3, ATAD5, BRIP1, WEE1, PLPP3, LOC102724197, RFC2, MAD2L1, E2F2, RUMY4, POLD1, EYA2, FAM110B, CHMP3, SUCLG1, TNFSF14, MCM7, JMJD8, BNIP3, FIS1, TRAIP, SELENOW, DCPS, GASK1A, NIM1K, MCUR1, RNASE2, VHL, RABGAP1L, CPSF7, FOXM1, PKP4, NUBPL, CCDC17, PATZ1, IFT20, COPS9, TXNIP, TFPI, RGS1, ABCC2, ANXA11, SAMD10, CHCHD10, TRIM45, PLXNB2, FHDC1, NET1, ARMCX1, CD70, MAGED2, ORMDL3, COQ4, HLA-DQB1, FBXO31, EXTL3, CIP2A, FBXO33, RMND1, TP53INP2, E2F8, JAKMIP2, TDRKH, POM121, VIM, ENSA, BLVRA, CBR1, MRPS5, FDX2, LLGL1, SSBP1, SLC25A3, APOL3, SPTBN1, NANS, APRT, AOAH, RNF31, ZSCAN20, CES2, RBSN, C5, UCHL3, KDM1A, ESPL1, LRRC75B, STOML2, MBTPS1, ARHGAP10, ITGA11, SMAD1, NUCLEOLIN, ATP5F1E, BRD4, CRADD, SENP3, PDXP, SCRN1, MCOLN3, HECTD2, KIFC1, CASC3, IMPDH2, HPGD, DDIAS, PEX10, TCAIM, CELSR2, COL16A1, NUP210, GYS1, PIAS3, EIF2A, CCNB1, WDR41, JMJD7-PLA2G4B, NDUFV3, WIPF2, ITGAD, BTK, FXN, F13A1, PCBD2, CENPU, ARID3B, CCNF, RAB2B, APOL2, PHF12, RADX, RBPMS, DNMT1, ZMIZ2, SOD1, RAI1, PLOD3, RHNO1, TUFM, TMEM218, RABGGTA, SPAG5, FABP5, PDIA6, SRBD1, HSPA2, PXN, LGALSL, ZFP28, PPDPF, MRPL51, FBXL4, TPX2, ADRA2B, KCNMA1, MKI67, MELK, NDC1, CELSR1, NENF, SNRNP25, HIF1A, LRP10, MTIF2, XRCC2, HDLBP, BACE2, TMEM167B, GOT1, HOMER2, SLC27A5, SNX5, HSPE1, PHF21A, NOL8, GOLGA7, SIGLEC7, KLF10, MCM2, RPE, MATK, CREBBP, TSHZ3, SFXN2, HHEX, SNRPF, TMEM63B, ELL3, TMEM243, EPB41, TUBB4A, NAV1, PGBD4, MRPS28, CDCA8, OSBPL10, MDH2, ATXN7, DNPH1, ABCG2, ATXN7L1, NDUFA9, ZNF764, CMC2, PPARGC1B, PLK2, ATP6V0A1, ITPKC, FBXW2, RASGRF1, DVL3, LRG1, METRN, CCDC142, MMAB, ZNF366, MECR, FGFBP3, TGFBI, H6PD, FYB1, RNASE1, GGT1, CDCA5, TYK2, RSU1, EIF3A, ZNF335, MYBL1, BACE1, ADGRE1, PDLIM1, SIX5, MYH10, ACOT13, EME1, TIAM1, HLA-DRB1, SND1, HAUS8, ACOT7, NT5M, RETN, MRPL15, CTBS, TCF20, TRMT1, COX5A, SLC38A9, ZNF519, POLE2, ZCCHC14, CPT1B, NCAPH, PCCB, FNTA, MLXIP, TMEM14B, ALDH5A1, PRDM2, ACVR1, PLK4, MYO10, BUB1B, TANC2, ADI1, CCDC57, TNIP2, RHPN1, ITM2B, HMGB2, ETV7, CCDC134, ABCA3, C9orf40, SKA2, DTNA, CTDSP2, COX5B, CD163, RAB5B, CDH23, PILRA, TRIM59, CLN8, ARID1A, RMDN3, ZBTB7C, SAPCD2, ZP3, GAL, TCEAL1, F2, PHKB, DLEC1, SACK1D, SMPD4, GOLIM4, RPL35, MAPK8IP1, NICOL1, ZKSCAN2, CES4A, MRPL1, HAVCR2, GNAS, ZNF57, MFSD1, SPC24, MT1B, TMEM205, BST1, TTC27, TATDN1, EXOC7, AMT, ATP5MJ, WFDC2, NCAPG2, COQ3, UBE2S, PRDX6, ATP6V1D, AHDC1, USP27X, GTSE1, KIF14, LDAH, LMTK2, CPAMD8, DAD1, POLQ, DCAF4, DERA, KIF18B, MCM3, CDCA7L, ATPAF1, KREMEN2, SYNJ2, ADAM15, ATXN1, TMPRSS13, SRP14, SH3RF3, EP300, UQCRH, FZD3, NIPSNAP3A, SEMA6A, GALK2, NBPF9, SYP, COL15A1, ARID3A, PTTG1, PCMT1, NEO1, NEK9, NUSAP1, ATP5MC3, EEFSEC, AIFM2, TXNRD3, STK26, CSRP2, HIBCH, EIF3C, TMBIM4, ETFA, RTL5, LILRB4, HROB, RFFL, SKP2, MVK, ELF4, POLR2M, BPGM, NDUFC1, STUM, RAD54L, DAGLA, ATP5MK, MON1B, MPND, PLEKHB2, ALG14, IRF1, ZSCAN29, TTK, SCPEP1, IRS1, PASK, DLGAP5, NAA40, NADK, TMEM119, CDC25C, RANBP17, GPC3, ZHX2, ANGEL1, ABCB8, ZNF622, SAMSN1, ARHGEF9, CD109, PCNA, ENTREP1, FOXO3, LIPG, TMEM114, CADM4, TLK2, NDUFAF4, PHF10, SELL, LRP2BP, DHRS13, ACP5, CCDC167, DHRS7, GRIPAP1, SLC25A10, C2CD4A, GOSR2, CACYBP, IL10RB, VANGL1, NDUFB8, AP2S1, TUBGCP5, NDUFS3, PRKCE, EBP, RUNDC1, ATP5MC1, PTPDC1, GBP4, FGD5, SNX18, ICA1, RNASEK, PAGR1, GPATCH8, MAML1, RCC1, NUDCD2, RPL21, SRPX, LRPPRC, ZWINT, SCARB2, CD33, DENND5B, FHIP1B, C14orf119, CCNB2, TEAD3, TP53, TK1, MRPL40, EGLN1, LGALS9B, NMI, PRC1, DSCC1, ZKSCAN1, SLC9A8, TMEM74B, LDHB, TRPS1, NDUFA12, EEF1B2, CDKL1, DOK2, SGO1, ZNF445, TIMELESS, CAMK2G, S100A1, DECR1, COX6C, TP53BP1, CLU, NUF2, EIF2S3B, HECA, FOLR2, MAD2L2, UBE2O, FN3KRP, TCEAL3, ATP5PB, FXR2, HSDL1, RMDN1, FKBP7, SLCO2B1, GDF11, FEM1B, PRPS2, ADAM23, TBC1D8, MAF, SNRPC, FBN1, KIAA0319, CDR2, CHEK2, KATNAL1, NUDT15, HTRA4, RANGAP1, AGPAT5, CDK9, TLN2, ZC3HAV1L, MED12, NCAPD3, ZNF331, GON7, HJURP, R3HDM4, DCTN2, ODAD3, ADPGK, PHB2, TRIM47, VAC14, COA7, RFC3, USF3, AGAP2, INCENP, DDIT4, TNKS, DHFR, ANLN, ALDH3A2, CAD, TOGARAM1, SUV39H1, RALGPS1, PLS1, FAM161A, CWC15, SMIM14, UNC119B, SCAPER, ATP5MG, PLK1, PPP1R7, RPL8, SIPA1L1, F8A3, H2AZ1, POLDIP3, SIPA1L2, RNF214, SLC5A9, DONSON, WDR18, RBFA, GSTA4, MTERF2, GPR35, BUB1, PKP1, NTNG2, CDC6, XYLT2, CUX1, NDC80, SRCAP, NT5DC3, GIMAP7, CXXC5, CENPI, DZANK1, PAGE2, RRM1, ZDHHC19, SLC25A35, DNMT3A, BEX3, SYNPO, PEDS1, CENPM, WDR86, USP31, TGFB2, MBD5, SPAG4, FOXRED1, JUNB, REST, IL17D, CMTM8, LBP, LSM11, TCAF1, TRIP10, TRIP13, SLC25A44, TSPAN18, SUCLG2, GIMAP1, HLA-DPB1, HDAC1, PCDHGB7, NPLOC4, SMC4, RPS10, HASPIN, TAF9, ZBTB7A, C16orf95, KIF4A, TMEM126A, MRPL57, ARK2C, GGT7, FCHSD1, SLIRP, PPT1, ME1, TADA2B, MMADHC, MTFR2, COMMD4, SAP30, NPC2, PRAM1, OLFML2B, BACC1, GDI2, AAK1, VILL, BTBD6, KPNA6, ACTR8, C1R, CCNA2, RGS5, IL10RA, GLCCI1, NUCB2, UNC13B, FOXJ3, NCF1, MND1, EBF4, E2F1, DSN1, ARMCX6, TRIM62, TOR1AIP1, STAG3, DHX34, TCF19, MPC2, BAHD1, DMAC1, NXF1, GPER1, MRPL13, PCLAF, CHEK1, RALGAPB, CD101, AKR1A1, KCNJ2, UBR7, AFAP1L1, ZNF438, SLC43A2, SLC35E2B, C14orf93, CDK3, MDH1, PLAAT3, GALNT12, LOXL3, ZNF829, HNRNPA1, THNSL1, CIITA, ARHGAP11A, POMP, SORBS1, DUS3L, CENPL, SLAMF6, XKR8, ITIH1, KIF2C, SCG3, LIG1, CLASP1, PCBD1, CD74, STRBP, TMLHE, PRDX4, APBA3, KIF20A, RAD51C, NES, POFUT1, MAGIX, CBLN3, DDX6, DIAPH3, SCAF4, PGBD5, APOC1, NPM1, KIF21B, ZNF740, TCF7, QDPR, KLHL3, TCHH, GHITM, UPK3B, TMEM25, H2AC6, PCOLCE, SMC2, DIP2C, HMOX2, ANXA2, XRCC1, MAP3K6, MAP1S, HMMR, PLAC8, UQCRFS1, NCOA4, ATP5MF, LAMTOR1, PLEKHG3, CLSPN, HCN3, PGM5, ZNF726, RACGAP1, GATAD2B, CCDC34, GIMAP4, RPS6KA3, APEX1, MPRIP, INF2, C1QL2, UBAP2, EMSY, FMNL1, HEMK1, BRD3, GMPR, TESK1, NECAB3, COX6A1, TBC1D16, TIMM8A, USP42, MEDAG, POFUT2, PHB1, MTX1, IFI27, HIC2, RPA3, KIAA0513, CTDSPL, CALM2, MOAP1, RPL36A, GINS1, MRPS14, OSCAR, ANP32D, TRAF4, HINT1, TEAD1, PKMYT1, GPANK1, RSBN1, SAAL1, C4orf46, CD68, SNX19, FAM131A, RNASEH2A, ZFAND3, SUMF2, GBP2, PALB2, SSR3, PHF20, CYRIA, ZC2HC1A, SLC26A1, ATP5F1C, MMACHC, DERL3, HLA-F, CXCL13, DMWD, USP3, TUSC1, ZNF773, MTRES1, FN1, POLE, SETMAR, ANKMY2, LARP4B, ERC1, RPL39, EPHX1, ISOC2, PRICKLE2, MYEOV, SCFD2, THBS2, CYC1, MYBL2, NAA10, PLD2, ARC, GEN1, TRIM38, VARS2, PPIA, ACOT1, FIG4, HIF1AN, SZT2, MCM5, DYNLT5, CEP128, PTCRA, CENPO, AGO1, PRPF3, USP10, GSK3A, BRI3, RRAS, ZNF487, BCORL1, PITPNC1, RCCD1, RFC4, LHX6, FAM229B, SARM1, ARHGEF2, CCDC157, RAD51AP1, AANAT, TIAM2, CLN5, IFI16, FAM124B, GDF15, ESCO2, MRPS33, FBN2, DNAJC9, MYPOP, PMPCB, NAP1L4, ACE, KLHL23, DOP1B, ECM1, ZNF823, GLG1, TUBA1A, MCOLN1, SAMD4B, TMEM192, SLC16A7, PLA2G12A, CFAP68, PDHA1, LMNB1, CNN2, SPC25, CCDC18, HMGB3, PDE9A, SPINT1, SHFL, CDKN3, RIBC2, CSE1L, FAM234B, NMNAT2, ATF7IP, HLA-DQA1, GSTP1, SMIM8, CAMK2D, NEDD8, JHY, MCM6, SERHL2, SCMH1, KTI12, BOC, UTP18, CENPA, CD52, LGALS9, RELA, TMEM8B, IL1R1

Column: srep16882-s3.xls-Fig4_Virulent-id; srep16882-s3.xls-Fig4_Virulent-name
Caption: Supplementary Table S4
Genes (14): MPC1, MAP3K4, THBS1, DTYMK, PLEKHN1, BTG1, ZNF530, H1-0, YBX1, H2AX, TEDC2, GGCT, WDR62, SEMA4G
